Source: Rummagene, which extracts columns of genes from supplementary tables. Genes are given as human symbols even where the study used another organism, and not in the table's order.

Genes (23): ADAMTS9, BCL11A, CDC123, CDKAL1, CDKN2B, DCD, EXT2, FTO, GCK, HHEX, HK1, IGF2BP2, JAZF1, KCNJ11, KCNQ1, MTNR1B, NOTCH2, PKN2, SLC30A8, TCF7L2, THADA, VEGFA, WFS1
Column: nihms335765.nxml--Nearest_Gene
Caption: transformed lymphoblast cell lines of GENNID subjects in both GEE general and within-family analyses (**Table 2**)  Association of T2D GWAS SNPs with mRNA expression for adjacent genesGBP1MEA1NUDCD3KLHL9API5SMUG1

Genes (6): CDKN2A, DCD, EXT2, GCK, PKN2, VEGFA
Column: nihms335765.nxml--GWAS_region_nearest_gene

Genes (6): API5, GBP1, KLHL9, MEA1, NUDCD3, SMUG1
Column: nihms335765.nxml--Transcript_Symbol

Paper: PMC3266455
